Source: Rummagene, which extracts columns of genes from supplementary tables. Genes are given as human symbols even where the study used another organism, and not in the table's order.

Genes (10): FRMD6 MCOLN2 MCOLN3 NEU3 PDCD6 PKD2 PNPLA6 TFEB TPCN2 TRPM4
Column: 12920_2025_Article_2271.nxml-Table_2-Gene

Paper: PMC12723833
